Paper: PMC7848122
Source: Rummagene, which extracts columns of genes from supplementary tables. Genes are given as human symbols even where the study used another organism, and not in the table's order.

Column: fphar-11-607384.nxml--Gene
Caption: The sequence information of all the primers used in this study is given in **Table 1**  Oligonucleotide primers used for quantitative real-time PCRBcl-2ReverseBaxCleaved Caspase-3ROCK1ROCK2NFATC3STAT3β-Actin
Genes (5): ROCK2, NFATC3, ROCK1, BCL2, STAT3
